Source: Rummagene, which extracts columns of genes from supplementary tables. Genes are given as human symbols even where the study used another organism, and not in the table's order.

Genes (25): AGRN, AGTRAP, AKAP12, CARHSP1, CCNDBP1, CNOT11, DAZAP1, GPT, GYPC, HCLS1, HEMGN, HMGN5, KHSRP, MYH7, NASP, RPS28, SDC4, SPN, SRSF3, SSNA1, STMN1, TES, TNNC1, TTK, U2SURP
Column: main.nxml--Gene_name
Caption: Target proteins associated with osteogenic differentiation (Table 4). Target proteins associated with cellular mineralization (**Table 5**)  Target proteins associated with cellular mineralizationSDC4AGRNGPTMYH7DAZAP1NASPTTKAKAP12STMN1KHSRPSRSF3CARHSP1RPS28HCLS1AKAP14HEMGNTNNC1SSNA1TAF5AGTRAPU2SURP

Genes (21): AGRN, AGTRAP, AKAP12, AKAP14, CARHSP1, DAZAP1, GPT, HCLS1, HEMGN, KHSRP, MYH7, NASP, RPS28, SDC4, SRSF3, SSNA1, STMN1, TAF5, TNNC1, TTK, U2SURP
Column: main.nxml--Gene_Name

Paper: PMC7779545
